Paper: PMC4123077 (part 2 of 2)
Source: Rummagene, which extracts columns of genes from supplementary tables. Genes are given as human symbols even where the study used another organism, and not in the table's order.

Column: cddis2014283x4.xls-Sheet1-Table_S1a_Genes_reactivated_by_DKO_or_5-AzaC
Caption: Click here for additional data file
Genes (1147): C1QL4 CYP3A5 NCALD DHRS9 ELOVL4 TPPP3 NDUFB4 S100Z CPQ SLC9A2 GRAP2 FOXQ1 DYNC1I1 MNS1 DDX4 FOLR1 SELENOK PASD1 ZNF556 KCNT1 PKP1 ZNF560 SERP2 PTH1R XAGE3 TNFRSF1B PEG3 DPF3 FAM111A ANKRD1 SLC52A1 HAPLN4 DISP2 CCN2 CTSH BHMT TP53TG3 CYB5R2 ASCL1 RBMXL3 PLEC GAB3 RET LCP1 C1QTNF4 MYH6 PRAC1 ABHD12B KCNMB3 TCF15 GP9 CFAP251 MATN2 TCF4 ZNF426 PPP1R14A B3GALT4 BATF2 IL2RB CXCL11 LRCH2 NKX3-1 KHDC3L HOXB8 ACSS1 ARMCX1 NUTM1 MCEMP1 DDIT4L LAYN COX7B2 DTX3L PAGE1 ARMCX2 FEZ1 PSMB8 CNBD2 CARD9 TM4SF18 DAZL FAM50B MPPED2 HSPA1A CHST9 HORMAD1 FXYD4 CD302 RHOXF1 KYNU ADAD1 PRF1 PLCL2 MRC2 CFB FERMT3 GALC SP110 HOXD9 KCNK12 NUDT11 TUSC3 ZNF404 NAALAD2 IRF7 CIDEB HAND1 CNRIP1 CD1D RASD1 ARHGAP45 ETS1 IFI27 FANCF NPB GOLGA7B ZNF260 DDR2 AMT SMPD1 SPAG6 LDLRAD2 H3C4 NAT2 ELAVL3 NPL COL13A1 HDGFL1 CYP26A1 ZNF703 EFHD1 MVP NIBAN1 TF SPATA22 IFI35 VANGL2 HOXB3 FNDC5 CTAG1A NPY TDRD7 KRTAP21-1 PKIB MT3 FNDC1 DDX43 HLA-F MORC1 IL1A SYCE1 NNT NXF3 SLITRK4 SLC32A1 ACTN3 FAM43B CDH18 SDC2 HSPA2 BEND2 GPR176 NGFR THBS1 TMEM108 IL17D TSPAN32 PTPRU DNASE1L3 ELAVL2 OAS3 CHFR RUNX1 TAGLN3 CILP SLC1A6 ZNF419 KCNH8 CA9 CARD18 BDKRB1 KIR3DL2 MYBPC1 THPO PARP9 DUSP23 WDR97 SOHLH1 IRF9 EPS8L1 RARRES2 FNDC4 SLC8A2 TRPM5 CLIP3 PRSS3 WNT11 FGF12 CDKN2D APOC1 COPZ2 BRDT ALDH1A2 MAGEB6 RGS11 DGKE EVC LEF1 GCK AIM2 KRT6B LY6E WNT3A SLCO4C1 IZUMO2 NGF COL4A1 OCA2 LDB2 CDA BGN NMB CH25H ZNF154 MOXD1 PAGE2 DPPA2 DPPA5 FGD5 SPRY1 SUN3 SSX3 KRT9 UNC13D GH1 CBR1 APOC2 TIMP2 DIRAS3 EGR2 DKK3 CDX1 UBA5 COL9A2 CCL26 KIR2DL1 SAMD9L FAM227B TCN2 S100A2 CLDN18 NKAPL ENG GCNT3 ZDHHC14 FOXF2 NFIB HMX2 CD24 IFITM3 FAM110B PLPP7 LDOC1 LEFTY2 MYBPC2 ZDHHC19 RSPH9 HOXB6 GJA4 GSTM2 TFPI2 SLC35F1 ADAP1 INA GJA1 NMI PROM1 ABCA1 CNNM1 DCLK1 GULP1 FSTL5 LINGO2 RBP4 PIK3CG COL9A3 ITGA4 SSX1 SPATS1 HERC5 CHRM3 ZNF550 LRRN4 LRIF1 CTSF MYOZ3 NPTX2 KRTAP4-7 ANO4 VWA5A TDRD5 TLR3 NRXN2 SPESP1 PAGE4 CLDN10 PSMA8 HSPB6 NXF2 ZNF615 CLDN1 NELL2 PROM2 TRIM60 HES2 IL11 ITGB8 TRIM21 MMP1 CD300C TRHDE GMFG CPNE6 POLD4 CLIC3 IFI44 TSPAN8 DMRTB1 TCEAL3 SERTAD4 TMEFF2 TMEM88 SLC15A3 ZNF30 TXNIP HOXB5 ALKAL1 CALCA ALPL PTH2R SPAG16 TUB EFHC2 NCKAP1L ANO5 UPF2 PRSS50 AMBP CALY ZEB2 PDZD7 H1-2 PI15 LY6K SLC13A5 KCNN2 MT1M GDPD4 MMP16 SPMIP3 AGXT VSNL1 SOX15 TTC29 VWF SALL4 ZNF541 CTLA4 FILIP1 GAGE5 FZD9 ZFP82 ZKSCAN7 FTCD COLEC12 CXCL10 CD19 IL23R ACOT4 APOL3 RBM11 ARHGAP9 MAGEA1 HSD17B1 SALL2 SSX2 FOS SEMA3A CHST13 TAF7L SYCP3 ZNF233 HOXD13 MTMR7 DCAF4L2 PHACTR1 DCAF8L1 SLC2A5 OTUD6A TNFRSF6B GYPC JPH4 NINJ2 SPANXA1 H4C5 SPMIP5 KRT15 DPEP3 CIART MAP3K8 CT55 KRT13 FKBP11 AOPEP S100A3 SLC37A2 ATP6V0A4 TRIM51 HTR3C ADA2 PAGE5 VAMP5 MX1 HLA-G FOXL2 TMEM31 CCK ZNF350 COL11A1 VCY ST8SIA5 GALR2 H2BC11 IGFBP6 CALB2 COL1A2 TRPC3 FBN2 SOWAHA PLEKHS1 ACOT12 GALNT13 LRG1 H2AC20 DLL3 HSPA12B TKTL1 XAF1 OXCT2 SERPINB5 TFF2 PPM1K COL6A1 DOCK10 GAGE4 RPL39L DPYSL3 TCEAL7 SCG2 H2AC18 AKR1C3 FCGRT NRP1 RFTN2 ROMO1 AQP12A RAB32 HOXD10 COX8C TP63 ZNF222 RTN1 TENT5B LGALS4 DTX3 HOXB9 SPMIP8 AMHR2 FAM219A IFI16 RIGI RNLS TDRD9 CAVIN2 RASGRP3 GREM1 ABCA13 CTAG2 ZNF266 ZIK1 PARP14 ACSL5 ZNF10 CRYAB MAGEC1 ZNF140 GPC3 TBX1 PPY PLAAT4 PRDM1 KRTAP2-4 ZNF114 TRO PAOX RCN3 CXCR4 CD247 C4BPB RFTN1 GAL3ST1 CACNG6 HSPB8 CPN1 IFI6 KIR2DL3 ADAMTS4 TUBB2B OTOF HOXD11 NPY1R GRIN2C CAMP ARL9 CAPS TEX14 RSAD2 MAL2 ABCC8 FMR1NB SHD LRIG1 TEX101 SNCAIP COL21A1 ADORA2A POU2F2 LCN2 TOGARAM1 BASP1 ANKRD34B SNTB1 ACOT2 MYH7 S100A7 KLK11 NKD1 RNF175 REC8 CACNA2D4 KIF7 ACSBG1 WFDC3 UGT3A2 GAGE1 GNL3 GAGE7 WNT5B TEX15 ZNF300 CD6 COMP CYP46A1 NCR3 GPT SCN2A SPANXD MAGEB1 SPON1 TNFRSF19 LRCH4 ZNF280A PNMA5 RNF17 ZFP3 OR8G5 LXN RXFP1 PRSS33 LHX1 ANGPT1 GNG11 DHX58 ZFP42 DNAH8 KLK15 FGF11 STAT1 TEX11 SPOCK2 KCTD8 IFIT3 ANXA3 BST2 PPP4R4 MYT1L GIP EMP1 NXT2 LRRIQ1 QNG1 RASEF CA5A PRICKLE1 SEMA4A CUZD1 ZNF671 GRIN3B GPX3 IL13RA2 COL6A3 CD38 MAGEB10 EFEMP2 ADCY4 RND2 FCMR KCNV1 EFNB3 COL7A1 PPP2R2B ABCD1 TSPYL5 NNAT RAB41 ITGA9 EPSTI1 CPXM1 IFI44L PIWIL4 EPHB6 CIDEA PTGDS CDH12 CHST10 VEGFC PLAG1 POU3F2 MXRA8 RGCC PNPLA7 ZNF214 PPP1R3C MKX ZNF662 FBP1 ARL14 GPR37L1 DLX3 CDH15 PDGFD PNLDC1 ZNF331 ALOX5 SFTA2 SCCPDH RAB3C RASL10A NR0B1 DCDC2 SNRPN ALOX12 GUCA1A IFNB1 SSUH2 HS3ST3A1 ZNF614 ZPLD1 NPTX1 ELAPOR1 RASL11B ZNF569 SOX17 TLE1 HBA1 HYAL4 TNC NPM2 ZNF239 RAET1G PAGE3 SLC1A7 SYT11 FAM90A1 DAW1 RGPD2 MCAM CTCFL H2BC5 FLNC KRT20 HCLS1 CDC50B QPCT TCEAL2 CD68 RPL3L CREB5 KCNS1 TIPE3 TBX2 CYP4F12 STMN2 CRISP2 ARMH4 GAGE6 SCAND3 TINAGL1 TGFB2 WIPF1 GNA15 RGS9 CT45A1 CITED4 CABP4 GRM2 CGAS MPP4 IFIT1 CDO1 GSPT2 TNFRSF14 NLRP7 CLIC6 SLC5A11 PRXL2A ZNF701 PRSS21 NEFL CSF1R H2AJ CCDC63 ART3 SNAP91 COL17A1 BCAS1 PNMA2 SPARC SDCBP2 MAGEA11 SLC16A11 MAGEA4 OASL ITM2A CAMKV FGD6 NAALADL1 BCAT1 KIR2DL4 PRR23E PODXL2 PCDH7 LIMS2 CCL20 GLYATL2 HELZ2 RPP25 RBM24 EPHX3 TMEM59L COL24A1 LYZL4 DHRS2 POMC TGM2 HERC6 ZNF334 PNMA3 TERB2 PRTFDC1 PSMB9 CBS LGALS7 DKK4 GABRB3 FBP2 TBATA BMP2 MLPH PRSS35 ZNF83 CGB5 RNF150 ZC3HAV1 ZFP2 ASCL2 RTP3 GLRB FAM222A NOTUM CA4 TNNC1 ETNPPL LYG2 KRT34 TM6SF1 JAM3 COL5A1 IGFL2 TAOK2 ARHGAP15 H2AB2 ERVW-1 SCARA5 HPD DACT1 GCGR CCN1 ZNF585A ATP8B3 NAP1L3 GATA5 DNER KRT72 IRAK3 OLFM1 CAMK2B CEP44 RPL10L KCNS3 SAGE1 ICAM4 ERC2 CASP4 COL14A1 SPOCK1 MAGEA8 LUZP4 NOS2 BOLA2 CGB8 LAT MT1G YTHDC1 PSORS1C2 OAS2 HSPA6 LAMP5 ADGRE1 H3C10 SULF2 LY96 SCTR RAPSN AEBP1 DNAH12 ADIRF CALHM3 H2BC21 KRT12 ABCB1 JAKMIP2 MAGEB3 TWIST1 SLC25A18 SCIN HDGFL3 ADRB2 NSG1 GHR NMRK2 AKR7A3 ASTN1 SLC2A14 DRC2 C5 GAL3ST4 ADCY1 RPS26 GH2 PHYHIPL PNCK SBSN CEP15 MAFB HOMER2 MSLN APOBEC3G CX3CL1 CYTH4 SDK2 HOXD1 MAGEC3 SOCS1 LHFPL6 ZNF20 EPHB1 PRDM8 DYNLRB2 KIF1A JSRP1 NPPC NBPF4 CKM DPY19L2 SLC17A7 TGFBI PENK CYGB TYROBP GNAT1 PLVAP S100A4 OXT ZNF613 ATP6V1B1 SRPX2 PARP12 CETN1 C19orf33 SLC22A16 UGT3A1 OAS1 PER3 MBD3L2 GCNA IFIH1 PPP1R16B CCNA1 INSL6 SLC6A15 DNALI1 SQLE SBSPON ST6GALNAC2 H2AB1 TUSC1 SNURF ABTB3 EYA4 PRKD1 OTP HPX CEACAM1 ENKD1 AQP3 PHOX2A EXO5 SV2A SLC17A8 CRYBA2 TCN1 TAP1 BCO1 VCX3B HOXB2 ZSCAN18 SRARP NME2 GZMM ACAP1 PAX6 ENTREP1 GDF6 SYNGR4 DEUP1 MUC15 IFITM1 TRIM55 GBP2 NDN TFPI MX2 GPX7 CROT SOX10 STK31 RIMKLB PLK2 NLRP4 CD74 CYP2C8 PGM5 GFRA3 TSBP1 KLK6 ZNF529 FOSB GYPE ENPP6 OR3A1 ZNF285 SAMD9 MAGEC2 OPRK1 TNNC2 NEFH GABRB1 TFF3 DPPA4 ANO1 CAPN11 UCHL1 MRGPRF DENND2A SPANXB1 TM4SF1 AK5 AXIN2 KCNIP3 L1TD1 ALDH1L1 NPFFR2 SLC16A8 H4C8 DCN CDH2 CFAP91 C6orf141 H2AC11 CRMP1 ADGRL2 TAPBPL TSKS PAGE2B PDGFB PML LIN28B HENMT1 ECM1 IFIT2 CDHR1 CPA4 BEX5 DNAH3 PCED1B FTHL17 RASL12 DNAH2 ABCG1 IGFBP3 C1QL1 IZUMO4 THY1 COL20A1 PRG2 ZNF502 GAGE8 P2RY1 RIPPLY3 APBB1IP FAM184A KRT17 KCNK17 NEK7 IGFBP4 ELANE BCL6B BNC1 PELI2 DLK1 ANPEP ICAM2 UBA7 ISG15 CPEB1 KRT27 YBX2 PDE6B UCN2 IL15 QRFPR FST CRABP1 SLC7A10 STAT5A PADI4 RBPJ VCX2 EID3 TRPM1 ZNF606 CCDC8 S100P DCT DUSP10 TRIM50 H2BW1 CHRNA1 HKDC1 NTS CD79B RERG DYSF CTSG RPA4 MPDZ GUCY2D ABHD1 TFDP3 SERPINB2 ADAMTS2 IL17RD KRT7 SPMIP6 ST8SIA1 PIWIL2 C1orf116 PARP10 ESR1 ZNF268 GBGT1 SYNM DERL3 SFRP1 POU4F1 GBP4 COX7A1 PLSCR1 CPA2 ROR1 SPHK1 FOXJ1 MMP9 MAEL ACRV1 GOSR2 HOXB4 ATP1B2 CLC MDGA2 ADAMTS3 ZNF256 LIM2 CALCB SKAP1 EPHA4 HSD11B1L SPANXC TH VCX HBQ1 CDIP1 DUOX1 PAG1 MMP23B HR ZNF567 PTGS1 FKBP6 ZNF311 MAGEH1 SUSD3 PDLIM4 GPX2 S100A5 ANO3 SMOC2

Column: cddis2014283x8.xls-2_overlap-Table_S3_203_silenced_genes_associated_with_DNA_hypermethylation
Caption: Click here for additional data file
Genes (191): PER3 PDGFD DDIT4L REC8 ZNF426 ALPL EXO5 NPTX2 CH25H HSPB6 TM6SF1 NGFR SPMIP5 RBM11 MOXD1 DCLK1 TNFRSF1B ENKD1 AK5 LIMS2 PPP2R2B MT3 MRGPRF ENG GHR KCNK17 GYPC GBGT1 LEFTY2 POMC PHOX2A NELL2 DENND2A IFI16 QPCT FLNC CTSF CDH2 FAM43B RNF150 PDE6B SLC8A2 PLPP7 DTX3 ENPP6 TSPYL5 RERG ADGRL2 JAM3 ASTN1 THBS1 WIPF1 CIDEA NGF COLEC12 CIART NDN DNALI1 SOX17 PENK HS3ST3A1 UBA7 IGFBP4 IRAK3 RPL39L PNMA2 ABTB3 NPY DYNLRB2 FEZ1 IZUMO4 KIF1A HOXD13 THY1 CHFR ADA2 APBB1IP HOXD11 OLFM1 TWIST1 NNT VEGFC KCTD8 ADCY4 CFAP91 TIMP2 RASL11B PPP1R14A ZIK1 FAM50B CPXM1 ZNF615 IGFBP3 PTGS1 BST2 HOMER2 ESR1 PPP1R3C NPTX1 ZFP42 KCNK12 ZFP82 ALDH1L1 ZNF350 SNURF TUSC1 CAPS NSG1 CD74 C1QL1 FST KCNT1 SEMA4A PRDM8 EVC NEFH DPYSL3 TUB FNDC1 SLC16A11 LHFPL6 CD79B NAALADL1 ZNF614 SALL2 COL21A1 GLRB VWF DKK3 RASD1 MPDZ TCN2 ABCC8 PPP1R16B PTH1R EPHB1 LDLRAD2 RTN1 HDGFL3 CKM TPPP3 TMEM108 ANGPT1 CRMP1 LAYN CPEB1 SDC2 CNRIP1 ZNF285 MAP3K8 UCHL1 ADRB2 EPHA4 ZNF331 ZNF256 RAB32 TUBB2B C1QTNF4 HAND1 ZNF300 GPX7 FAM110B GABRB1 TUSC3 SFRP1 CHST10 ADCY1 FAM184A XAF1 OAS2 ZSCAN18 SYT11 WNT5B SLC15A3 CPQ MT1M TGM2 GALR2 SPARC EFNB3 ZNF529 AMT SLC35F1 HCLS1 PRKD1 RCN3 RGS11 INA ZKSCAN7 ELOVL4 AEBP1

Column: cddis2014283x10.xls-Sheet1-Table_S5_Genes_upregulated_by_HAND1_in_DLD1_cells
Caption: Click here for additional data file
Genes (134): IQGAP2 CCN2 CEACAM6 GM2A CPA4 ACTA2 ANKRD1 SAMD4A VANGL2 TIMP2 IKBIP HMGN5 CLIC5 TINAGL1 JAZF1 SERPINB5 CALD1 IFIT2 NRP1 PROM2 MB21D2 DHRS9 MALL CCN1 SLC7A7 COL16A1 TNNC1 HOXD11 IGF2BP3 IFIT3 POLD4 SLC16A4 CLIC3 ARRDC4 TAGLN RAPGEF3 LHFPL6 LONRF2 PRICKLE1 MEIS2 CDKN1A SYNE3 SMPD1 ABAT FHOD3 PHLDA3 MYORG OASL DAB2 SCIN DHRS3 TCEA2 HSPA1A DCN TP53I3 STX11 TNFRSF14 WDR72 PI3 ZNF462 CYSTM1 CD300E FZD9 CEACAM5 PPP1R14C SH3BGRL PLAC8 PIK3AP1 TCEAL3 PLEKHG1 PPP1R14D THBS1 SH3TC1 ANXA8 SUGCT TGM1 ALOX5AP LETM2 FAM234B PRPH CYP4F11 COL17A1 KRT34 HOXD10 AK4 CD82 DPP4 PADI4 CX3CL1 MTMR7 MAP1LC3B GCNT3 EREG TGFBI NAT1 CSNK1G1 EMP1 S100A3 STAT4 BTC FURIN TEX9 ZC2HC1A VWF HSD3B1 RAET1L CEACAM1 TRIM29 COXFA4L3 SLC2A1 CSF2 ELAPOR1 EFNB2 SLPI WNT5A C4BPB AMHR2 TOM1L2 CHRM3 TBC1D2 LRRN4 TAB3 TNC LGR4 SEMA3B CMKLR2 GBP3 BAIAP2L2 STOM EPAS1 GALR2 FOXO1 SLC2A12 MYH8

Column: cddis2014283x9.xls-upregulated-Table_S4_Genes_that_upregulated_during_FGFR_inhibitor_SU5402-Induced_Differentiation
Caption: Click here for additional data file
Genes (37): VWF ADGRL2 GHR PTH1R EPHA4 EPHB1 GABRB1 EVC ANGPT1 NGF NNT ZNF350 FAM110B ENG LHFPL6 DYNLRB2 IGFBP3 MAP3K8 DKK3 DDIT4L TIMP2 TWIST1 FAM184A IFI16 PHOX2A FLNC PRKD1 TUSC3 CAPS WDR86 IZUMO4 KCNK12 COLEC12 HAND1 SPMIP5 WIPF1 ALDH1L1

Column: cddis2014283x5.xls-Sheet1-Table_S1b_The_expression_profiles_of_753_genes_in_normal_epithelium_and_colon_cancer_cell_line_panel
Caption: Click here for additional data file
Genes (697): PNPLA7 IFI16 CTSF SYT11 MXRA8 KCNS3 ZNF426 IZUMO2 SPOCK2 KIR3DL2 IFITM3 CT45A1 DPF3 EID3 TBX2 CILP CGAS TP63 CD19 RBM24 TFPI2 DHRS9 CPA2 C1orf116 GREM1 GMFG NGF SDK2 EFNB3 RIMKLB CLDN10 SLC35F1 GJA1 HPD INA ZFP3 RGS11 DNAH2 AKR1C3 IFI44L ROR1 HOXB5 TF CRYAB VANGL2 ZIK1 TDRD9 TMEM108 ERVW-1 LDLRAD2 GCNT3 GYPC SLC2A5 CNNM1 NTS RNLS CPXM1 ACSL5 GNA15 CDIP1 GJA4 TCF15 LINGO2 KCNK17 KCTD8 COL17A1 MAL2 FBN2 BDKRB1 CHFR TRHDE SMOC2 ST6GALNAC2 SLITRK4 ATP6V1B1 NCKAP1L MT3 KLK11 ZFP82 IL2RB EFHD1 PNMA2 RPP25 SOWAHA ABTB3 DUOX1 ZSCAN18 PPP1R16B HS3ST3A1 HSPA12B KIR2DL1 PRKD1 ARL14 TCEAL2 SCTR CIART TMEFF2 CHRNA1 OLFM1 DKK3 FOXF2 FBP1 PRDM1 MYOZ3 ZNF606 GAB3 HR THBS1 ZNF529 MAGEH1 HOXB6 ZNF285 SCARA5 NPPC H2AB1 CDA IFIT3 TLE1 KHDC3L LCP1 FILIP1 YBX2 TRO EPHB6 SPATS1 SLC17A8 RNF150 NME2 FAM110B TSPYL5 KRT72 GATA5 NUDT11 FNDC5 ZNF256 CYP4F12 NELL2 CEP15 CALB2 SNURF VSNL1 BEND2 SERP2 WIPF1 CREB5 FERMT3 BCL6B FAM184A ADAMTS4 CDHR1 LDOC1 KIR2DL4 LYZL4 GPX2 PRSS35 CSF1R B3GALT4 NCR3 PNCK UCHL1 ALOX12 FAM222A GPT NNT CPNE6 ARMCX1 SPANXB1 SLC1A7 HOMER2 PDLIM4 TENT5B TUB SNAP91 COL5A1 DYNLRB2 HORMAD1 KCNS1 PHACTR1 SOX10 KCNMB3 TTC29 CDC50B COL4A1 VEGFC PCED1B ZNF614 TNNC2 ENG CD24 RASGRP3 MVP WNT5B ITGA9 CA4 MRGPRF CRABP1 NDN RAB32 TNFRSF6B GBP2 ADGRL2 NINJ2 QRFPR ZPLD1 NPTX2 DERL3 NGFR ADAD1 MORC1 MLPH DDR2 PIK3CG SDC2 SLC7A10 ASTN1 CLIP3 HAND1 ZNF550 POU4F1 GSTM2 FST DISP2 SALL2 TNFRSF19 IGFBP3 PLAAT4 DYSF OASL APBB1IP SLC17A7 IFI44 CHST9 FCMR SPMIP5 NSG1 COL11A1 RBMXL3 DNALI1 RERG CKM ANO1 SLC25A18 POU2F2 KIR2DL3 AMBP ENKD1 DPEP3 EFEMP2 SPARC PTGDS COL21A1 NPTX1 SPMIP6 KCNK12 ZNF154 ABCC8 KCNIP3 ALPL COX8C EVC KRT17 OXCT2 TP53TG3 TRIM60 RGCC HSPA6 NMB BCO1 QPCT TCN2 TM4SF18 NEFH CDX1 RASL11B TUSC3 PAG1 FOSB ANGPT1 DCAF8L1 CLIC3 PER3 CXCR4 KRT12 HOXD10 NAT2 TGM2 ZDHHC14 KLK15 PROM1 LGALS7 IL23R APOL3 ACAP1 L1TD1 FOLR1 CYP3A5 SNRPN HCLS1 NAALAD2 MATN2 CYTH4 HDGFL3 HSPB8 RND2 RSAD2 TGFB2 MMP23B CFB RHOXF1 RASD1 TAGLN3 RASL12 SLC6A15 UNC13D PKIB ZNF615 JAKMIP2 TGFBI CHST10 LGALS4 CD6 ZEB2 NIBAN1 RBM11 CD79B MT1M SCG2 H2AJ RAPSN HENMT1 PEG3 PRICKLE1 IFI27 TYROBP RPL10L PRG2 DACT1 AXIN2 TM6SF1 SPMIP8 PLAG1 PADI4 SOX17 XAF1 DENND2A MPPED2 COL24A1 CYGB SYNM GAL3ST1 FLNC CYB5R2 BST2 HYAL4 ZNF300 TWIST1 GRIN3B H2BC21 ALKAL1 S100A7 THY1 TCEAL7 SLC13A5 ASCL2 RCN3 FGF11 GALC PLEC FOXJ1 PTH2R KIF1A SCIN HAPLN4 TIPE3 PNMA3 ADORA2A MOXD1 PPP2R2B ZNF671 PLK2 SLC37A2 C4BPB CACNA2D4 RASEF BMP2 GOLGA7B S100A4 RET TUBB2B S100Z DDX4 COL7A1 CRISP2 SLC15A3 FAM50B MRC2 SPAG16 REC8 ANO5 FAM90A1 CRYBA2 SUSD3 CYP46A1 MCAM PPP1R3C ARMCX2 SFTA2 COLEC12 ARMH4 ZNF331 FAM43B IRF9 TFF2 CTCFL HSPA2 SSX3 VWF CAPS BATF2 NLRP4 IZUMO4 BGN MNS1 UGT3A2 SALL4 ENTREP1 TRPM5 EPHA4 GALR2 MT1G NAALADL1 BCAT1 HSPA1A COL9A2 BEX5 ACOT4 CD74 GLRB UBA7 GUCY2D MMP9 SMPD1 SPON1 GBP4 DDIT4L RUNX1 PDGFD AK5 CPEB1 C19orf33 GP9 TNFRSF1B CLIC6 SLC16A8 COL1A2 ESR1 AQP12A KCNN2 GABRB1 PLEKHS1 RPL39L CCK KYNU SBSPON MPDZ TSPAN8 APOC1 CCNA1 NNAT MSLN CLC POMC ECM1 SLC52A1 COL6A3 TBATA ABHD12B FOXQ1 SPOCK1 VAMP5 FZD9 CALY CCL20 LAMP5 PROM2 LCN2 SOX15 SFRP1 ARHGAP9 EPSTI1 CHST13 NLRP7 TNC MYBPC2 DOCK10 TMEM59L TFDP3 CD302 EPHB1 CCDC8 CH25H NCALD FGD6 VWA5A CTSG MAFB GPX7 LEFTY2 GHR ELANE CNRIP1 LAYN TFF3 DNASE1L3 CETN1 ADRB2 KRT20 ADCY4 FNDC1 CD300C CUZD1 DTX3 PHYHIPL SNTB1 RTN1 PTGS1 NKAPL RASL10A PENK GAL3ST4 PGM5 COX7A1 COL13A1 FNDC4 GPR37L1 PLPP7 CAVIN2 DHX58 PI15 EXO5 HOXD13 IL15 AOPEP DNER IGFBP6 NPY MAP3K8 HBA1 OAS1 ST8SIA1 CD247 IFITM1 ADCY1 CDO1 CIDEA EFHC2 WFDC3 THPO GLYATL2 ELAPOR1 CTAG1A ENPP6 IGFBP4 TIMP2 AMT COL6A1 AIM2 ZFP42 GPC3 STMN2 DPYSL3 LHFPL6 PDGFB PPP1R14A ATP1B2 ZNF662 LDB2 ABCA13 INSL6 OTUD6A ZKSCAN7 CFAP91 GRAP2 SRPX2 LRCH4 RFTN1 COPZ2 ADAMTS2 AEBP1 MAEL IFI35 TPPP3 GZMM KLK6 CDH2 CD68 COL14A1 C1QL1 HOXD11 GBGT1 SLC8A2 ADA2 DPPA5 HLA-F FEZ1 TNNC1 NEFL SULF2 ELOVL4 SLC16A11 NXF3 DCLK1 OAS2 CPQ FCGRT RFTN2 ADAMTS3 CIDEB LAT HKDC1 S100P TEX11 CEACAM1 ADIRF BHMT HSPB6 RNF17 LIMS2 PLVAP MAGEB10 ANPEP ACSBG1 WNT3A PML PRSS21 TBX1 RSPH9 SHD CXCL11 HES2 GYPE NRXN2 UGT3A1 NOS2 PHOX2A NAP1L3 ALOX5 TSPAN32 ITM2A PDE6B TUSC1 GDF6 GNG11 C1QTNF4 CHRM3 SKAP1 KRT6B ARHGAP15 TINAGL1 IRAK3 SEMA4A LRG1 CRMP1 EYA4 PRAC1 HSD11B1L IFI6 CBS MMP1 PNLDC1 PRDM8 JAM3 RGS9 CAMK2B GCGR DCN ALDH1L1 ABCG1 EPHX3 SSUH2 PKP1 SV2A NPB CD38 GFRA3 BASP1 ZNF350 FOS MX2 PTH1R GIP FGD5 AGXT KCNT1 CLDN1 PAGE5 ABCB1
